Source: Rummagene, which extracts columns of genes from supplementary tables. Genes are given as human symbols even where the study used another organism, and not in the table's order.

Genes (11): LMNA, FLNC, TTN, PLN, BAG3, TNNT2, SCN5A, DSP, RBM20, DES, MYH7
Column: v1.xml-Table_3-Gene

Paper: PMC9205615
